Paper: PMC4222908
Source: Rummagene, which extracts columns of genes from supplementary tables. Genes are given as human symbols even where the study used another organism, and not in the table's order.

Column: pone.0111409.s001.docx-0-Name_of_Gene
Caption: glycolysis pathway, the vast majority of genes were down-regulated under LSS (Fig. 2C and **Table S1**)  LSS-Mediated Changes in Gene Expression of Glycolysis Markers. Average fold changes of each of glycolysis markers are shown.(DOCX)  Click here for additional data file
Genes (21): ALDOA, ALDOB, BPGM, ENO1, GAPDH, GCK, GPI, HK2, LDHA, LDHAL6A, LDHAL6B, LDHB, PFKFB1, PFKFB2, PFKP, PGK1, PGK2, PGM1, PGM2, PGM3, TPI1
